Paper: PMC10315808
Source: Rummagene, which extracts columns of genes from supplementary tables. Genes are given as human symbols even where the study used another organism, and not in the table's order.

Column: FEB4-13-1278-s002.xlsx-Feuil1-Unnamed_1
Caption: in PLC/PRF/5 cell line (26 upregulated and 78 downregulated versus control) (Fig. 2A; Tables **S2**)  Table S2. List of genes differentially expressed by galunisertib in SNU‐449 cells (fold‐change FC > 2; P < 0.01)  Click here for additional data file
Genes (260): RGS5 MMP10 COL7A1 ATP11C CARS1 LHX1 KCNS3 CDYL2 SYTL1 CCDC144A PPP1R1B EGR2 IFIT2 ABTB3 SORL1 GADD45B RAB32 LRTM1 COL1A1 TENT5B SMAD9 PRODH HTR1D PAMR1 EPHB2 LRRC32 CDH1 RABIF PTPRQ CCDC166 TNFRSF1A TC2N PLEKHB1 IL18BP PHLDA1 RGS9 SH2D3C CAMKK1 ZFP90 VSTM2L CCN2 NUAK1 SEMA3B GOLGA8R APBA1 ADAMTS3 TERF1 HLF ADAM19 DLG5 MTRR MAGEC2 SNAI3 TNFAIP6 ARHGEF10L CYP1B1 GSG1 ZNF160 SEMA3D LYPD1 HEY1 EFNA1 ATRAID ADORA2A FLNA ETV1 DACT1 CCL2 CFH BRCC3 MEIOB DOCK2 LRRC39 MAP3K13 SHISA2 CPA4 CDC42EP3 KRT83 MGAT3 RASGRP2 AKR1B10 USP2 LTBP2 SGCA COL4A3 ITGA10 PPP1R18 GABBR2 PAK6 TRANK1 SKIL PNMT KRTAP4-2 SPTLC3 HDAC9 BATF2 SOAT1 UGT1A6 AQP1 RAB27B GALNT7 SERTAD4 DST DEPTOR IGFBP1 KLF7 SERPINF1 CSRNP1 DTNB ITGB6 ST6GALNAC2 SEMA4G ARSI KLF2 TIAM1 MSMP JUNB TMEM158 CHST10 COXFA4L3 OSR1 ISLR FAM43A PPL STEAP2 LBH FBXL19 EDN2 RRP7A SMOC2 EDN1 SYT8 SULT1C2 PRRG2 KRT7 SGK2 SP6 MYO18A CAVIN2 RBM47 PKP2 ZNF365 LOXL4 LY6K NRP2 PLPP7 IFIT3 ANK1 UCN2 PTX3 FSTL3 PMEPA1 EFNA2 SERPINE1 OLFML3 HNF1A PLEKHO1 MAP3K5 SMAD7 FBXO22 ADCY7 PPIAL4G C11orf86 XAGE1B TMEM92 UGT2B4 IGFBP3 LTBP1 RAB20 NEURL3 CC2D1A KCNT1 KMO NF1 MAP2K6 FSIP1 SSR2 TSPYL1 FOXS1 ASB2 CYTH1 PCBP3 F2RL1 HYDIN HS3ST6 SCGN CCDC80 DNAJB2 ZKSCAN5 LONRF2 SULT1C4 PDE7B PSCA ADH6 AKAP8 WASHC2C PAFAH1B2 ADGRG1 SMIM5 SYNJ2 GYS2 LDLRAD4 GDF6 COL21A1 LRRK1 ISM1 SPX FOXA2 ZNF467 RAB37 SOWAHD C1RL CYTIP ANKRA2 DUSP5 RBBP6 RABL2B KCNJ15 DAND5 OR1J4 TRIM55 ISLR2 CASP1 PRODH2 SLC17A1 DDIT4 DKK1 INTS1 ATP7A BHLHE41 PDE4B NEUROD1 RCN3 PLAU C1orf56 RIN1 IL11 C1QTNF8 DNM3 SPRY1 SLC17A3 PEG3 SERPINF2 ADAMTS18 PFKFB3 SLC26A1 MCCD1 NKAIN4 NCALD NCOR2 IER3 NOG COL16A1 UPB1 RELN ABI3BP TUBA4A SGCB TSPYL2 LTBP3

Column: FEB4-13-1278-s002.xlsx-Feuil2-Symbol; FEB4-13-1278-s003.xlsx-Feuil1-Unnamed_1; FEB4-13-1278-s003.xlsx-Feuil2-Symbol
Genes (88): CXCR4 ANGPT2 ISX SERPINF2 CDKN2B CAVIN4 FGD3 SMAD9 SLC17A1 SPON2 ANKRD30B FAM20A ACOT12 ZG16 SOX5 RASGRP3 NRXN3 SGCD FXYD2 KNG1 PRLR KALRN THBD ANXA1 SLC22A8 OASL RBM20 SULT2A1 SLC5A9 ARHGAP40 SLC17A4 LIF ARHGDIB BMF TMEM89 FRY APELA CLDN14 LY96 RIN1 H2AC1 OCLN ADRB2 BDH1 EGR4 NCKAP5 DDTL GRAMD2B MYPN MSMP OPN3 ZDHHC11 C1QTNF3 JAM2 FAS SPNS2 PLCH1 BCAM P4HTM SERPIND1 ADH6 ACSL5 KCNN4 VEPH1 PLAUR CYP4F3 MAGEA8 SIDT1 RGS2 TUBB3 KRT14 SLC23A1 ASB2 ITIH3 IL6 RPS6KA5 EPHA7 TAF1B RERGL CREM SPRY4 AGR2 DUSP5 VSNL1 CORO2B DAAM2 BATF3 LGALS2
